Paper: PMC7281014
Gene lists read by software from the paper's tables and supplementary files (Rummagene). Names were converted to human gene symbols, whatever the organism studied; row order is not kept.

Column: life-10-00058.nxml--Gene
Caption: genes were enriched in IP-RNA from samples overexpressing miR-145. Out of these genes, 59 (**Table 2**)  Significantly enriched mRNAs (FDR < 0.05) in Ago2 immunoprecipitates following miR-145 overexpression (Di-IP: Direct targets (candidates)). Control or miR-145 mimics were transfected in P3 HACs from three different patients. After transfection by 24 h, cells were lysed and submitted to immunoprecipitation with anti-Ago2 antibodies. Immunoprecipitated RNA was extracted and submitted to HT-seq. The list only includes those genes, which expression was downregulated (*) or unchanged as a consequence of miR-145 overexpression. The last three columns indicate the presence of predicted binding sites (+) accordingly to TargetScan (3′ untranslated region (3′UTRs)) and RNAhybrid (3′UTRs or coding sequences (CDSs), as indicated)COA6 (C1orf31)EXOGHIST1H4ERP11-539I5.1HSBP1HIRIP3DCAF13BANF1RAB7ATMEM223FN3KSEC11AMOKTALDO1ULBP3ARHGEF10LCYR61TMOD3GORABC6orf106SUPT16HDECR1CC2D1B*FARSATPI1P1GLT8D1MRPL51ATP6V0BFAM96AFKBP2SCAND1IFFO1CDC6PSMD11MCM5MBD2MRPL41TPI1DUSP6TIGD5RPL39OGFRRTKNCTBP1ARL2TADA3PTGR1KLHDC10GOLM1METRNLPLOD1ADMSIX1RCN3POLDIP2COX6B1KIAA0930ERFATP5A1
Genes (55): MBD2, KIAA0930, GORAB, TMEM223, KLHDC10, TMOD3, RCN3, ATP5F1A, HSBP1, EXOG, SEC11A, TADA3, OGFR, BANF1, PLOD1, DUSP6, HIRIP3, POLDIP2, CTBP1, ERF, CCN1, RTKN, ADM, DCAF13, SIX1, ULBP3, H4C5, MRPL51, FKBP2, GOLM1, RPL39, GLT8D1, COX6B1, ATP6V0B, TIGD5, MCM5, ARL2, FN3K, CIAO2A, RAB7A, DECR1, TALDO1, PTGR1, ARHGEF10L, ILRUN, PSMD11, SUPT16H, SCAND1, METRNL, FARSA, MOK, TPI1, MRPL41, CDC6, IFFO1
